Paper: PMC12892606
Source: Rummagene, which extracts columns of genes from supplementary tables. Genes are given as human symbols even where the study used another organism, and not in the table's order.

Column: 12931_2026_Article_3567.nxml-Table_1-Marker_Gene_variant
Genes (12): CCL11 CCL17 CCL18 CCL25 CCL7 CXCL10 CXCL9 GDF15 IL18 IL6 MMP7 TNFSF10
